Paper: PMC4972397
Gene lists read by software from the paper's tables and supplementary files (Rummagene). Names were converted to human gene symbols, whatever the organism studied; row order is not kept.

Column: v1.xml-Table_1-Gene_names
Genes (40): AFDN, AHNAK, ANXA1, ANXA2, ARHGAP32, CDH1, CNOT12, CRKL, CTNNA1, CTNNA2, CTNNB1, CTNND1, CTTN, DLG1, DSP, EFHD2, EGFR, EPB41, ERBIN, FLNA, JUP, KIAA1217, KRT18, LYPLA2, MARK2, MRTFB, NDRG1, NIBAN2, NUMB, PDLIM1, PPFIBP1, S100A11, SCRIB, SHROOM3, SLC3A2, SNAP23, SNAP29, TAGLN2, TJP1, VAMP3
